Paper: PMC7931403
Source: Rummagene, which extracts columns of genes from supplementary tables. Genes are given as human symbols even where the study used another organism, and not in the table's order.

Column: ao0c06168.nxml--HDAC_interactor
Caption: Mcl-1 expression through MAPK/ERK signaling activation. Increased PIAS1 expression enhances HDAC1 SUMOlyation in rat hippocampus.18**Table1**  Mechanism of HDAC Interactors Involved in AD and PD Pathogenesis in Acetylation, Ubiquitination, and SUMOylationNPM1HIF1ACASP8ERK1PARP1AKT1ERBB2DNMT1MYCAPPGAPDHCDK1
Genes (12): CASP8 APP DNMT1 PARP1 MAPK3 CDK1 MYC AKT1 HIF1A GAPDH ERBB2 NPM1
